Paper: PMC5563524
Gene lists read by software from the paper's tables and supplementary files (Rummagene). Names were converted to human gene symbols, whatever the organism studied; row order is not kept.

Column: cddiscovery201749-s2.xlsx-Sheet1-Unnamed_0
Caption: A549 cells showed strong activation of large numbers of genes (449 genes activated >4-fold; **Supplementary Table S1**)  Click here for additional data file
Genes (404): PLPPR3, DHX58, PSG4, NATD1, JUN, TCIM, GRIP2, LY6D, FZD4, TREM2, CYP2J2, RTL1, PGM2L1, ADH1C, CYP3A7-CYP3A51P, DTX3L, AMACR, ZNF304, GBP3, GNGT2, FAS, ZCCHC12, TSPAN7, MGARP, XDH, ICAM1, USP18, ZMAT3, GABARAPL1, PLEKHO2, GPR132, ADRB2, CFI, CLCA2, DIRAS1, KCND1, DYDC2, PIK3R2, TNFSF10, ZNF853, GALNT9, CCDC80, CRYBG2, INSYN1, PIK3AP1, TRO, CEACAM1, NPTX1, TMEM140, C4BPA, ANXA8, SLC15A3, ITGA11, CHPF, COL5A1, GPR153, GADD45A, RNF39, RASGRP3, RRAD, CLCNKA, ZNF585B, HLX, SERPING1, BTG2, CNR1, CFB, SLCO1B1, LTBP2, TSPAN10, CCND2, WIPI1, TINCR, SLC16A2, MDGA1, ADAMTS1, TNFAIP3, EBI3, KRTAP1-5, DUSP1, CXCR4, DRAXIN, TIPE3, UBE2W, STK17A, PIP, CPE, ITIH2, RAB43, NPPB, TMEM217, TLR3, SEMA3F, REEP2, PLSCR1, NPC2, IL6, LHX8, VWA5A, TRANK1, BARX1, ABCA1, TRIM21, TMEM26, MRAS, PPP1R14C, NAP1L3, OPTN, TSPOAP1, SLAMF7, GSTA1, VSTM2L, COL12A1, HERC5, CD68, UBE2L6, SLC51B, GLIPR1, EGR1, TTR, SLFN5, FSTL1, CTSS, CRYAB, IGFBP7, COL6A2, COL11A1, STC1, RAB39B, KLF9, ADAM19, TNFAIP6, SESN3, IRF7, EPPK1, THSD1, APOL3, SPX, ZNF841, MYZAP, AMTN, AOX1, HSH2D, MR1, CD274, PLXNB3, BEX2, PLA2G4C, MAF, CHAC1, BHLHE41, MDK, ABLIM3, TRAPPC3L, CDKN1A, ATF3, NIPAL4, FOLR1, IRF6, HELZ2, IFNGR1, FBN1, APOE, SYNGR3, PLAT, CXCL1, ZNFX1, FETUB, PPM1K, DDX60L, KLRC2, TCN1, DAB2, IFIT5, TNFRSF25, PSMB8, CLEC4E, KNDC1, ABAT, YPEL5, ABCA8, TRIM5, SNAI2, GREM1, DACT1, SNAP25, GSTA2, SLC7A4, SHC2, TSPAN1, MDM2, LIPA, CPA4, RIGI, RTN4RL1, CCDC69, PLAAT4, QPRT, RBM43, LAPTM5, MMP7, CYP2U1, STAT1, SLC52A1, JPH2, TNFRSF9, HLA-C, B2M, THEMIS2, DLL1, RTL8B, JCHAIN, COL20A1, UCN2, PARP12, FLRT2, RAB3B, TXNIP, C3, RAB7B, PDE2A, TGFB2, PARP9, HSPB8, HLA-F, KIF1A, CHST1, PPP1R14D, IL32, APOL6, PSMB9, ARC, ALOX5, PALM2AKAP2, MAP6, SLC2A12, RTL9, IL1B, ELOVL4, MAFA, CHST2, F13B, NCF2, PIK3IP1, SLC2A14, KRT34, VCAN, TMEM59L, FNDC4, HLA-E, MSC, SLC14A1, ITGB3, C1R, MFAP5, SPP1, MAP2, SLC2A3, ADH4, KLHDC7B, GJA1, GCKR, BAAT, NKD1, NFKBIZ, CDRT4, MFGE8, DUSP15, GLIPR2, LYPD1, VANGL2, FSBP, APOL1, STC2, PLA1A, LDLRAD1, SLCO2B1, PCDH1, PARP14, EMB, GDF15, ALPG, IFITM2, PLEKHA4, PHOSPHO1, CTSO, LCN2, LRRC31, DHRS2, FOXJ1, COXFA4L3, PRR29, AMOT, ZNF582, VTCN1, STAT4, VTN, SHFL, SULT1C2, ACTA2, SAT1, IFI35, LZTS3, IFITM1, IGDCC4, PRSS23, IGF2, NGF, TIMP3, GBP2, NUPR1, PALMD, SPARC, RRM2B, APOL2, IFITM10, EN1, CHRFAM7A, PAPPA, SP140L, GASK1B, CCN5, TMOD2, SOX4, PML, CDH6, DKK3, TMEM86A, HAPLN3, DYSF, LBH, FBXO32, IL11, SERPINE1, ABCA12, DDIT4L, ADM2, SOCS2, CPM, GLRX, LAP3, JCAD, CITED4, ADM, TP53INP1, HOXD10, NKAIN4, TNS1, CYGB, CXCL8, ADGRF4, ARRDC4, THY1, DDX60, SPATA18, ACHE, ASS1, ALX4, TMEM154, LGALS3BP, PNMA8A, ITGAX, ADAMTS7, SP100, SLC5A9, CD300C, HES2, SPEG, TEN1, TNFSF14, FLNC, STAT2, BEX4, PDZK1IP1, CST1, MT1X, ADH6, HERC6, CYP3A7, DDO, SMTNL1, SERPINA1, SP5, ITIH5, C1S, F2RL2, NLRC5, NLRP1, CARD11, LBP, INPP5D, PARP10, PAQR7, LHX9, ATOSB, CLTRN, RINL, SERPINB4, SMIM10L2A, TMEM130, HSD17B6, LAMP3, CMKLR2, ROS1

Column: cddiscovery201749-s3.xlsx-Sheet1-Unnamed_0
Caption: extracellular and immunity functions.27 There were 236 genes downregulated by >4-fold in senescent cells (**Supplementary Table S2**)  Click here for additional data file
Genes (215): PLK4, H4C13, KIF22, H3C10, BUB1B, BIRC5, RUMY2, GPSM2, TFF1, SKA1, H4C1, TTK, H2BC14, MCM7, PBK, KNL1, ESPL1, TOP2A, CKAP2L, EMP1, H1-3, H4C11, NEIL3, RUMY3, TRAIP, ETV4, H2BC17, CENPE, POLE2, MKI67, ECT2, RAD54L, APOBEC3B, ARHGEF39, SPDEF, PSMA8, H3C11, CCNA2, TRIM7, DLGAP5, CENPF, SACK1D, TMPO, PIMREG, SMC4, KIF18B, CCNB1, ZWINT, NUSAP1, PSRC1, ST6GAL2, H2AC14, SKA3, TUBA1B, ASF1B, TERT, ATAD5, FANCD2, CCNF, CKS1B, DDC, SMC2, PTTG1, H2BC13, CIT, H2AC12, H2AC11, ORC1, H3C2, AURKA, DEPDC1B, FBXO5, TK1, TROAP, KIF14, H2AC17, RRM2, SPC24, GINS2, NUF2, PRIM1, CEP55, ASPM, KIF4A, KIF20B, PKMYT1, SAPCD2, BLM, UBE2S, DBF4B, CDCA2, E2F8, FCGBP, PCSK9, CDC20, ARHGAP11B, ESCO2, PLK1, MUC5B, EZH2, H2BC5, RACGAP1, TACC3, FANCD2OS, FANCA, FOXM1, CENPM, C9orf152, C21orf58, KIF18A, HMMR, BRCA2, KNTC1, EME1, MUC5AC, SORL1, H2BC11, KIF20A, AGR2, DDIAS, FBXO43, CDK2, CDC45, CDCA3, ANKS4B, LMNB1, PCLAF, RNASEH2A, NCAPG2, HMGB2, PIF1, H2AC21, CDK1, WDR62, CENPK, FEN1, KIFC1, BRCA1, SHCBP1, RUMY1, H4C8, DTYMK, H2BC15, ATAD2, GTSE1, FANCI, DEPDC1, PRR11, H4C2, PRC1, H4C5, IQGAP3, DIAPH3, H3C1, NCAPG, H2AC13, H2BC18, POLQ, H1-4, MAD2L1, H2BC3, RDM1, NDC80, NEK2, CCNB2, E2F2, H1-5, CDC25C, H2AC4, H3C7, AURKB, SPAG5, EXO1, TCF19, MCM10, BUB1, MELK, FANCB, TPX2, NCAPH, UBE2C, MYBL2, H2BC21, H2AX, CDCA5, SGO1, H2AC20, H3C12, CA2, CDKN2C, KLF2, XRCC2, ARHGAP11A, HJURP, GAS2L3, ANLN, H4C9, H2BC26, CLSPN, CHTF18, H3C13, ERCC6L, INCENP, TICRR, CIP2A, CDCA8, H4C4, KIF2C, CENPI, BORA, KIF23, FGFBP1, DSCC1, UHRF1, KIF11

Column: cddiscovery201749-s4.xlsx-Sheet1-Unnamed_0
Caption: (79%) of these genes were also activated >2-fold in senescent cells (Figure 4c and **Supplementary Table S3**)  Click here for additional data file
Genes (47): TEN1, CDH6, MED7, FYN, TVP23C, ADAMTS15, GRHL3, QPRT, CIDEB, STC2, CCDC180, FSIP2, SLC25A27, CACNG7, CCDC169-SOHLH2, CHAC1, RIC3, FAM133A, FBXO2, HOXD10, DSEL, HILPDA, DIO2, NPNT, TSPAN1, NPBWR1, ITGA4, PADI3, SLC14A1, SELENOP, HAPLN3, KCNMB4, PIP, PTPRB, MPZL2, ACAD11, PPFIA4, HSD17B14, MAGED4, ZNF474, ASGR1, GLRB, LUM, AMOT, MYOCD, NPY1R, NPSR1

Column: cddiscovery201749-s6.docx-0-Gene
Caption: Integrated DNA Technologies (IDT, Coralville, IA, USA). The sequences of primers are listed in **Supplementary Table S5**  Click here for additional data file
Genes (43): EMB, ZNF841, COXFA4L3, NIPAL4, PRSS22, CST1, COL20A1, SERPINB4, IGF2, CST4, CDRT4, MAFB, LAPTM5, HOXD10, SPATA18, CDH6, DYDC2, PAQR7, NPTX1, MT1X, CHAC1, BST2, SNAI2, ABCA8, IFI44, AMOT, TEN1, ACKR3, AGT, NAP1L3, GJA1, SP5, BARX1, PIK3R2, CRYBG2, GBP1, SLC7A4, HAPLN3, PIP, SYK, GAPDH, CPE, SLC2A3

Column: cddiscovery201749.nxml--Unnamed_0
Caption: and H1299 cells shared 100% similarity (10/10), and the revertants shared 80% similarity (8/10) (**Table 2**)  Revertant-activated genes expression in different cell linesSP5NAP1L3IGF2SPATA18IFI44HAPLN3AGTTMEM26AMOTCPEEMBCST1CST4MAFBPRSS22ACKR3CDH6SYKGBP1
Genes (35): ZNF841, TEN1, NPTX1, COL20A1, ABCA8, SP5, SERPINB4, CRYBG2, CST1, DYDC2, CPE, PAQR7, AGT, NIPAL4, IFI44, EMB, SPATA18, BARX1, HOXD10, SLC2A3, GJA1, NAP1L3, CHAC1, CDRT4, LAPTM5, MT1X, AMOT, SNAI2, HAPLN3, BST2, PIK3R2, SLC7A4, COXFA4L3, PIP, IGF2

Column: cddiscovery201749.nxml--Gene_symbol
Genes (19): AGT, HAPLN3, MAFB, SP5, GBP1, NAP1L3, IFI44, CST4, PRSS22, TMEM26, SPATA18, IGF2, CST1, ACKR3, SYK, CPE, CDH6, EMB, AMOT
